Paper: PMC9709075 (part 2 of 2)
Source: Rummagene, which extracts columns of genes from supplementary tables. Genes are given as human symbols even where the study used another organism, and not in the table's order.

Column: 41598_2022_24792_MOESM10_ESM.xlsx-Fig2A_440_genes-WASH7P
Caption: GEO under the accession number GSE206606. All gene groups utilized are listed in table **S1**  Supplementary Table S1
Genes (367): ABCC11, ABCD1, ABHD16A, ABI1, ABRAXAS1, ACBD5, ACE2, ACOD1, ACP2, ACSL1, ACSL5, ADAMTSL3, ADRB2, AFF1, AGAP5, AIM2, AKT2, AMER1, ANKIB1, ANKRD22, ANKRD24, ANKRD45, ANO5, AP5B1, APOL4, APOL6, ARAP2, ARHGAP20, ARHGEF3, ASB4, ASCL2, ASPHD2, ATF3, B3GNT2, BARD1, BATF3, BAZ2A, BBX, BIRC2, BIRC3, BLNK, BLTP3A, BMAL2, BTN3A1, BTN3A3, C20orf141, C21orf91, C6orf62, CACNB2, CACNG8, CAMK2D, CARD6, CASP4, CASP8, CAST, CCDC117, CCDC184, CCDC71L, CCL3L1, CCL4, CCL7, CCNA1, CCNL1, CD164, CD2AP, CD47, CD80, CDC73, CDK17, CDK18, CDKL2, CDKN2D, CEP57L1, CFB, CFHR3, CHD8, CIMAP1B, CLDN23, CLVS1, CNGA4, COG5, COXFA4L3, CPT1A, CSAG1, CSNK1G1, CTRL, CUL4B, CX3CL1, CXCL13, CXCL17, CXCL9, CXorf38, CYLD, CYREN, DAPP1, DCC, DDO, DDX52, DECR1, DEDD, DENND1A, DENND1B, DENND5A, DGLUCY, DLL1, DNAJC13, DROSHA, DUOXA2, EID3, ELF1, ELK4, ELOVL7, ENTREP3, EPHA7, ERAP1, EXOC3L4, FAM111A, FAM135A, FAM241A, FAM53A, FAM76B, FAM8A1, FGD6, FUT4, GALM, GANC, GBP2, GBP5, GCH1, GCNT1, GIMAP2, GLRX, GNB4, GNRH2, GOLM1, GPD2, GPR180, GRAMD1B, GRIN3A, GRIPAP1, GSTK1, GZMB, HELB, HEXD, HLA-B, HLA-C, HLA-F, HNF4G, HPS5, HPSE, IDO1, IFNG, IFNW1, IKBKE, IL1RN, IL31RA, IL7, IMPA1, INPP5D, INSL6, INTS12, ITPRIP, JAK3, KAT2B, KIF6, KIR3DL1, KLHDC7B, L2HGDH, L3MBTL4, LACTB, LARP7, LIMD1, LIN52, LIPM, LMO2, LRCH2, LRP2, LSM12, LTA, LVRN, LYSMD2, MALT1, MAML2, MAP2K6, MAP3K7CL, MAPK8IP2, MAT2B, MCL1, MCOLN2, MCUB, MIER1, MLLT6, MOB3C, MORC3, MT1M, MT2A, MUC15, MVP, MYCBP2, MYOF, NADK, NASP, NBN, NCOA3, NDUFC2-KCTD14, NECAP1, NHLRC3, NLRC5, NOS2, NPAS3, NTRK2, NUDCD1, NXF1, OTUD4, PAQR8, PARP11, PARP3, PARP4, PARP8, PDCD1LG2, PEX3, PHACTR2, PIWIL4, PLAGL1, PLCH1, PLEKHF2, PLEKHG7, PLEKHH2, PLEKHO1, POLA2, PPM1J, PPP3CC, PRDM8, PRXL2C, PSMA6, PSMB10, PSMF1, RAB29, RAB8B, RALB, RASGRP3, RBM11, RBM22, RET, RFX5, RGS1, RGS6, RHBDF2, RHOH, RIC1, RILP, RIMS2, RIN2, RIPK2, RIPOR2, RNF122, RNF19A, RNF217, RUNX3, SAMHD1, SAP130, SCIMP, SCIN, SEMA4A, SEMA4D, SERPINB1, SERPINB9, SERPING1, SETX, SFI1, SFT2D2, SH2D4B, SH3GLB1, SHISA5, SIDT1, SIDT2, SLAMF1, SLAMF7, SLC12A7, SLC15A3, SLC16A4, SLC22A16, SLC25A30, SLC26A4, SLC27A3, SLC37A1, SLC6A12, SLC71A1, SLFN12, SLFN5, SLITRK2, SMCO2, SMG7, SMPD3, SNTG1, SNX10, SOS1, SP140, SPHKAP, SPMIP11, SPPL2A, SPTBN5, SQOR, STAC3, STAG3, STARD4, STARD5, STAT3, STK40, STOM, STX11, SUSD3, SYTL3, TAPBP, TAPBPL, TASL, TBC1D3C, TBX19, TCAF2, TENT4B, TESK2, TESPA1, TGIF2, TGIF2-RAB5IF, THOC2, THTPA, TIA1, TIPARP, TLDC2, TLE4, TMED7-TICAM2, TMEM171, TNF, TNFAIP3, TNKS2, TOP1, TRAF2, TRIM14, TRIM34, TRIM38, TRIP12, TTC38, TUBA8, TYMP, UBA6, UBALD2, UBR2, UBXN2A, UNK, USF1, USP28, USPL1, UVRAG, VCPIP1, VEZF1, VRTN, VSIG10L, WASHC4, WDFY1, WDR25, WHAMM, XIRP1, ZC3H12A, ZC3H12C, ZFYVE26, ZNF224, ZNF267

Column: 41598_2022_24792_MOESM10_ESM.xlsx-Fig2C_79_genes-IFNW1
Caption: GEO under the accession number GSE206606. All gene groups utilized are listed in table **S1**  Supplementary Table S1
Genes (78): ACOD1, AIM2, BIRC2, BIRC3, BLNK, BTN3A1, BTN3A3, CASP4, CASP8, CCL3L1, CCL4, CCL7, CD164, CD47, CD80, CFB, CX3CL1, CXCL13, CXCL9, CYLD, DENND1B, DLL1, ELF1, ERAP1, GBP2, GBP5, GCH1, GZMB, HLA-B, HLA-C, HLA-F, IDO1, IFNG, IKBKE, IL1RN, IL31RA, IL7, INPP5D, JAK3, KIR3DL1, LTA, MALT1, MAP2K6, MCOLN2, NBN, NLRC5, NOS2, OTUD4, PARP3, PDCD1LG2, PSMA6, PSMB10, RAB29, RGS1, RHBDF2, RIPK2, SAMHD1, SCIMP, SEMA4A, SEMA4D, SERPINB9, SERPING1, SLAMF1, SLAMF7, SLC15A3, SOS1, SPPL2A, STAT3, TAPBP, TESPA1, TNF, TNFAIP3, TRAF2, TRIM14, TRIM34, TRIM38, WDFY1, ZC3H12A

Column: 41598_2022_24792_MOESM10_ESM.xlsx-Fig3A_302_genes-ISG15
Caption: GEO under the accession number GSE206606. All gene groups utilized are listed in table **S1**  Supplementary Table S1
Genes (268): ACOT9, ADAR, ADPRS, AGRN, AIDA, ANGPTL1, ANKFY1, ANXA2R, APOBEC3A, APOBEC3F, APOBEC3G, APOL1, APOL2, APOL3, ARID5A, ART3, ATP10A, BATF2, BCL2L14, BLOC1S3, BLVRA, BLZF1, BRCA2, BST2, BTC, C17orf67, C4A, C4orf33, CACNA1A, CALHM6, CARD16, CASP1, CASP10, CASP7, CCDC194, CCL8, CD274, CD38, CEACAM1, CFLAR, CHMP5, CMPK2, CMTR1, CNDP2, CNP, CR1L, CSAG2, CSAG3, CTNNBL1, CXCL10, CXCL11, DDX60, DDX60L, DERL1, DHX58, DNAJA1, DNAJC1, DNPEP, DTX3L, DUSP5, DYNLT1, EIF2AK2, ELMO2, EPSTI1, ERP44, ETV7, FAM120AOS, FBXO6, FBXO7, FLT3LG, GABRR1, GBP1, GBP3, GBP4, GBP7, GIMAP4, GMPR, GPBP1, GRIP2, GSDMD, GTF2B, GTPBP1, H2AC18, H3-3B, HAPLN3, HELZ2, HERC5, HERC6, HESX1, HIRA, HLA-DOB, HLA-E, HSH2D, IFI16, IFI27, IFI35, IFI44, IFI44L, IFI6, IFIH1, IFIT1, IFIT1B, IFIT2, IFIT3, IFIT5, IFITM1, IFITM2, IFITM3, IFNA1, IFNA2, IFNA8, IFNB1, IFNL1, IFNL2, IFNL3, IL15, IL15RA, IL18BP, IL27, IL4I1, IRF1, IRF7, IRF9, ISG20, JADE2, JAK2, KARS1, KIR2DL4, LAG3, LAP3, LGALS3BP, LGALS9, LGMN, LY6E, MAX, MDK, MICB, MLKL, MMAA, MOV10, MX1, MX2, MYD88, N4BP1, NAPA, NDUFA9, NECTIN2, NEURL3, NFE2L3, NMI, NOD1, NT5C3A, NUB1, NUP62, OAS1, OAS2, OAS3, OASL, OGFR, OPTN, OTOF, PABIR3, PANX1, PARP10, PARP12, PARP14, PARP9, PDGFRL, PHF11, PI4K2B, PLA1A, PLAAT2, PLAAT4, PLEKHA4, PLSCR1, PML, PNPT1, PPA1, PPM1K, PSMA2, PSMA3, PSMA4, PSMB8, PSMB9, PSME1, PSME2, PTPRA, PXT1, RABGAP1L, RBCK1, RELA, RHEBL1, RIGI, RIPK1, RMC1, RMI2, RNF114, RNF19B, RNF213, RNF31, RSAD2, RTP4, RUFY4, SAMD9, SAMD9L, SAT1, SCARB2, SCLT1, SECTM1, SHFL, SIGLEC1, SLC25A28, SLC25A47, SLFN12L, SMTNL1, SNX6, SOCS1, SP100, SP110, SP140L, SPATS2L, SPTLC2, SSTR2, STAT1, STAT2, TAP1, TAP2, TDRD7, THAP3, TLK2, TLR3, TMEM106A, TMEM140, TMEM219, TMEM229B, TMEM50A, TMEM62, TMX1, TNFSF10, TNFSF13B, TOR1B, TRADD, TRAFD1, TREX1, TRIM21, TRIM22, TRIM25, TRIM26, TRIM31, TRIM5, TRIM56, TRIM69, TTC23, UBA7, UBC, UBE2L6, UNC93B1, USP15, USP18, VAMP5, WARS1, XAF1, XRN1, YEATS2, ZBP1, ZBTB32, ZC3HAV1, ZNFX1

Column: 41598_2022_24792_MOESM10_ESM.xlsx-Fig3A_363_genes-TBC1D3C
Caption: GEO under the accession number GSE206606. All gene groups utilized are listed in table **S1**  Supplementary Table S1
Genes (299): ABCC11, ABCD1, ABI1, ABRAXAS1, ACBD5, ACP2, ACSL1, ACSL5, ADAMTSL3, ADRB2, AFF1, AGAP5, AIM2, AKT2, AMER1, ANKIB1, ANKRD22, ANKRD24, ANKRD45, ANO5, ARAP2, ARHGAP20, ARHGEF3, ASB4, ATF3, B3GNT2, BARD1, BAZ2A, BBX, BIRC2, BIRC3, BLNK, BLTP3A, BTN3A1, BTN3A3, C20orf141, C21orf91, C6orf62, CACNB2, CACNG8, CAMK2D, CARD6, CASP8, CAST, CCDC117, CCDC71L, CCL3L1, CCL4, CCNA1, CCNL1, CD164, CD2AP, CD80, CDC73, CDK17, CDK18, CDKL2, CDKN2D, CFB, CFHR3, CHD8, CLDN23, CLVS1, CNGA4, COG5, CPT1A, CSNK1G1, CTRL, CUL4B, CX3CL1, CXCL13, CXCL17, CXorf38, CYLD, DAPP1, DCC, DDX52, DEDD, DENND1A, DENND1B, DENND5A, DLL1, DNAJC13, DROSHA, DUOXA2, ELF1, ELK4, ELOVL7, ENTREP3, EPHA7, ERAP1, EXOC3L4, FAM111A, FAM135A, FAM241A, FAM53A, FAM76B, FAM8A1, FGD6, FUT4, GALM, GANC, GCNT1, GIMAP2, GNB4, GNRH2, GPD2, GPR180, GRAMD1B, GRIN3A, GRIPAP1, GZMB, HELB, HEXD, HLA-B, HLA-C, HLA-F, HNF4G, HPS5, HPSE, IFNG, IFNW1, IL1RN, IL7, IMPA1, INPP5D, INSL6, INTS12, ITPRIP, JAK3, KAT2B, KIF6, KIR3DL1, KLHDC7B, L2HGDH, L3MBTL4, LARP7, LIMD1, LIN52, LIPM, LMO2, LRCH2, LRP2, LTA, LVRN, MALT1, MAML2, MAP2K6, MAP3K7CL, MAPK8IP2, MAT2B, MCL1, MCOLN2, MIER1, MLLT6, MORC3, MT1M, MT2A, MUC15, MVP, MYCBP2, MYOF, NADK, NASP, NBN, NCOA3, NDUFC2-KCTD14, NECAP1, NHLRC3, NOS2, NPAS3, NTRK2, NXF1, OTUD4, PAQR8, PARP11, PARP3, PARP4, PARP8, PDCD1LG2, PEX3, PHACTR2, PIWIL4, PLAGL1, PLCH1, PLEKHF2, PLEKHG7, PLEKHH2, PLEKHO1, PPP3CC, PRDM8, PRXL2C, RAB29, RAB8B, RASGRP3, RBM11, RBM22, RET, RFX5, RGS1, RGS6, RHOH, RIC1, RILP, RIMS2, RIN2, RIPOR2, RNF19A, RNF217, RUNX3, SAP130, SCIMP, SCIN, SEMA4A, SEMA4D, SERPINB1, SERPINB9, SERPING1, SETX, SFI1, SFT2D2, SH2D4B, SH3GLB1, SIDT1, SIDT2, SLAMF1, SLAMF7, SLC12A7, SLC16A4, SLC22A16, SLC25A30, SLC26A4, SLC27A3, SLC6A12, SLC71A1, SLFN5, SLITRK2, SMCO2, SMG7, SMPD3, SNTG1, SNX10, SOS1, SP140, SPHKAP, SPMIP11, SPPL2A, SPTBN5, STAC3, STAG3, STARD4, STARD5, STAT3, STK40, STOM, STX11, SYTL3, TAPBPL, TASL, TBX19, TCAF2, TENT4B, TESK2, TESPA1, TGIF2, TGIF2-RAB5IF, THOC2, THTPA, TIA1, TIPARP, TLE4, TMED7-TICAM2, TNF, TNFAIP3, TNKS2, TOP1, TRIP12, TTC38, TUBA8, UBA6, UBR2, UBXN2A, UNK, USP28, USPL1, UVRAG, VCPIP1, VEZF1, VRTN, VSIG10L, WASHC4, WDFY1, WHAMM, XIRP1, ZC3H12A, ZC3H12C, ZFYVE26, ZNF224, ZNF267

Column: 41598_2022_24792_MOESM10_ESM.xlsx-Fig3A_132_genes-AL157871_4
Caption: GEO under the accession number GSE206606. All gene groups utilized are listed in table **S1**  Supplementary Table S1
Genes (100): A1CF, ADAP1, AKIP1, ANKRD10, ARLN, ATOX1, ATP6V0E1, B4GALT4, BCAP29, BRD7, C19orf12, C4orf36, CBR3, CCDC9, CCND3, CD81, CDADC1, CDC7, CHMP4A, DTNBP1, DYRK4, ECPAS, EDF1, EFNA2, EIF2S2, ELF2, ELOVL3, EMC7, ENTPD6, ENY2, ETHE1, EWSR1, FANCA, FBXO44, GCA, GSTO1, HAX1, HK1, HM13, HOXB5, HSCB, ICAM1, INAFM1, LENG1, LMAN2, LSM8, MAD2L2, MED24, MED27, MIIP, MRPS18A, MSRB1, MVB12A, NANS, NDUFS2, NUP93, PAF1, PDIA3, POLB, PPIB, PRELID1, PRKCG, PROCR, PSMB3, PSMB4, PUS3, RAB24, RAB4B, RBM17, RBM4, REC8, RNF181, RPL36AL, SBK1, SEM1, SERTAD1, SERTAD3, SETD6, SLC35H1, SNX15, SPTA1, SSR4, STX5, SZRD1, TAF8, TCIRG1, TEX30, TIMM10, TIMP1, TMEM109, TMEM126B, TMEM179B, TMEM255B, TNIP2, TOMM7, UBFD1, UXT, XAGE1A, ZNF410, ZNF672

Column: 41598_2022_24792_MOESM10_ESM.xlsx-Fig4_IFNlambda1_target_genes-2000-2022_QIAGEN_All_rights_reserved
Caption: GEO under the accession number GSE206606. All gene groups utilized are listed in table **S1**  Supplementary Table S1
Genes (65): APOL6, ATF3, BST2, CMPK2, CXCL10, CXCL11, DDX60, DDX60L, EIF2AK2, GBP1, GPATCH11, HERC5, HERC6, HLA-B, HLA-C, ID1, IFI27, IFI35, IFI44, IFI44L, IFI6, IFIH1, IFIT1, IFIT2, IFIT3, IFIT5, IFITM1, IFITM2, IFITM3, IFNL1, IFNL2, IRF9, ISG15, ISG20, LAMP3, LGALS3BP, MLKL, MX1, OAS1, OAS2, OAS3, OASL, PHF11, PLAAT4, PLSCR1, PML, PSMB9, RIGI, RSAD2, RTP4, SAMD9, SHFL, SLC15A3, SP100, SP110, STAT1, STAT2, TDRD7, TMEM140, TRIM14, TRIM22, UBE2L6, USP18, XAF1, ZC3HAV1

Column: 41598_2022_24792_MOESM10_ESM.xlsx-Fig4_IFNlambda1_target_genes-Unnamed_1
Caption: GEO under the accession number GSE206606. All gene groups utilized are listed in table **S1**  Supplementary Table S1
Genes (64): APOL6, ATF3, BST2, CMPK2, CXCL10, CXCL11, DDX60, DDX60L, EIF2AK2, GBP1, GPATCH11, HERC5, HERC6, HLA-B, HLA-C, IFI27, IFI35, IFI44, IFI44L, IFI6, IFIH1, IFIT1, IFIT2, IFIT3, IFIT5, IFITM1, IFITM2, IFITM3, IFNL1, IFNL2, IRF9, ISG15, ISG20, LAMP3, LGALS3BP, MLKL, MX1, OAS1, OAS2, OAS3, OASL, PHF11, PLAAT4, PLSCR1, PML, PSMB9, RIGI, RSAD2, RTP4, SAMD9, SHFL, SLC15A3, SP100, SP110, STAT1, STAT2, TDRD7, TMEM140, TRIM14, TRIM22, UBE2L6, USP18, XAF1, ZC3HAV1

Column: 41598_2022_24792_MOESM10_ESM.xlsx-Fig4_IFNalpha_target_genes-2000-2022_QIAGEN_All_rights_reserved
Caption: GEO under the accession number GSE206606. All gene groups utilized are listed in table **S1**  Supplementary Table S1
Genes (129): ADAR, AIM2, APOBEC3A, APOBEC3F, APOBEC3G, APOL1, APOL2, APOL3, ATF3, AXL, B2M, BAK1, BCL2L13, BST2, CASP1, CCL5, CCR3, CD38, CD69, CEACAM1, CGAS, CHMP5, CMTR1, CXCL10, CXCL11, DHX58, DYNLT1, EIF2AK2, EPSTI1, FBXO6, GBP1, GBP2, HELZ2, HERC5, HERC6, HLA-B, HLA-C, HLA-F, ID1, IDO1, IFI16, IFI27, IFI35, IFI44, IFI44L, IFI6, IFIH1, IFIT1, IFIT2, IFIT3, IFITM1, IFITM2, IFITM3, IFNB1, IFNL1, IFNL2, IGFBP4, IL15, IL15RA, IL27, IRF1, IRF7, IRF9, ISG15, ISG20, LAMP3, LAP3, LGALS9, MOB3C, MX1, MX2, MYD88, NFE2L3, NMI, NT5C3A, OAS1, OAS2, OAS3, PARP10, PARP12, PARP14, PARP9, PHF11, PI4K2B, PLAAT4, PLSCR1, PMAIP1, PML, PNPT1, PPM1K, PSMB8, PSMB9, RABGAP1L, RBCK1, RIGI, RIPK1, RNF213, RSAD2, RTP4, SAMD9, SAMD9L, SHFL, SOCS1, SP100, SP110, STAP1, STAT1, STAT2, TAP1, TAP2, TAPBP, TDRD7, TICAM1, TLR3, TMEM140, TNFSF10, TNFSF13B, TRANK1, TRIM21, TRIM22, TRIM5, TYMP, UBA7, UBE2L6, UNC93B1, USP18, WARS1, ZBP1, ZC3HAV1

Column: 41598_2022_24792_MOESM10_ESM.xlsx-Fig4_IFNalpha_target_genes-Unnamed_1
Caption: GEO under the accession number GSE206606. All gene groups utilized are listed in table **S1**  Supplementary Table S1
Genes (128): ADAR, AIM2, APOBEC3A, APOBEC3F, APOBEC3G, APOL1, APOL2, APOL3, ATF3, AXL, B2M, BAK1, BCL2L13, BST2, CASP1, CCL5, CCR3, CD38, CD69, CEACAM1, CGAS, CHMP5, CMTR1, CXCL10, CXCL11, DHX58, DYNLT1, EIF2AK2, EPSTI1, FBXO6, GBP1, GBP2, HELZ2, HERC5, HERC6, HLA-B, HLA-C, HLA-F, IDO1, IFI16, IFI27, IFI35, IFI44, IFI44L, IFI6, IFIH1, IFIT1, IFIT2, IFIT3, IFITM1, IFITM2, IFITM3, IFNB1, IFNL1, IFNL2, IGFBP4, IL15, IL15RA, IL27, IRF1, IRF7, IRF9, ISG15, ISG20, LAMP3, LAP3, LGALS9, MOB3C, MX1, MX2, MYD88, NFE2L3, NMI, NT5C3A, OAS1, OAS2, OAS3, PARP10, PARP12, PARP14, PARP9, PHF11, PI4K2B, PLAAT4, PLSCR1, PMAIP1, PML, PNPT1, PPM1K, PSMB8, PSMB9, RABGAP1L, RBCK1, RIGI, RIPK1, RNF213, RSAD2, RTP4, SAMD9, SAMD9L, SHFL, SOCS1, SP100, SP110, STAP1, STAT1, STAT2, TAP1, TAP2, TAPBP, TDRD7, TICAM1, TLR3, TMEM140, TNFSF10, TNFSF13B, TRANK1, TRIM21, TRIM22, TRIM5, TYMP, UBA7, UBE2L6, UNC93B1, USP18, WARS1, ZBP1, ZC3HAV1

Column: 41598_2022_24792_MOESM10_ESM.xlsx-Fig4_IFNbeta_target_genes-2000-2022_QIAGEN_All_rights_reserved
Caption: GEO under the accession number GSE206606. All gene groups utilized are listed in table **S1**  Supplementary Table S1
Genes (42): ATF3, BAK1, BST2, CD274, CXCL11, EIF2AK2, HERC5, HLA-B, ID1, IDO1, IFI16, IFI27, IFI35, IFI44, IFI6, IFIH1, IFIT1, IFIT2, IFIT3, IFITM1, IL27, IRF7, IRF9, ISG15, MX1, MX2, N4BP1, OAS1, OAS2, OASL, PNPT1, RIGI, RSAD2, SOCS1, STAT1, STAT2, TAPBP, TLR3, TNFSF10, TRIM14, XAF1, ZBP1

Column: 41598_2022_24792_MOESM10_ESM.xlsx-Fig4_IFNbeta_target_genes-Unnamed_1
Caption: GEO under the accession number GSE206606. All gene groups utilized are listed in table **S1**  Supplementary Table S1
Genes (41): ATF3, BAK1, BST2, CD274, CXCL11, EIF2AK2, HERC5, HLA-B, IDO1, IFI16, IFI27, IFI35, IFI44, IFI6, IFIH1, IFIT1, IFIT2, IFIT3, IFITM1, IL27, IRF7, IRF9, ISG15, MX1, MX2, N4BP1, OAS1, OAS2, OASL, PNPT1, RIGI, RSAD2, SOCS1, STAT1, STAT2, TAPBP, TLR3, TNFSF10, TRIM14, XAF1, ZBP1

Column: 41598_2022_24792_MOESM10_ESM.xlsx-Fig4_IFNgamma_target_genes-2000-2022_QIAGEN_All_rights_reserved
Caption: GEO under the accession number GSE206606. All gene groups utilized are listed in table **S1**  Supplementary Table S1
Genes (138): AIM2, APOBEC3G, APOL1, APOL6, ATF3, BAK1, BST2, BTN3A1, C4A, CALCOCO2, CASP1, CASP10, CASP4, CASP7, CCL5, CCL8, CCR3, CD274, CD38, CDK5R1, CEACAM1, CFLAR, CGAS, CMPK2, CXCL10, CXCL11, CYLD, DDX60, DDX60L, DTX3L, EIF2AK2, ERAP1, ETV7, GBP1, GBP2, GCH1, GSDMD, HERC6, HIRA, HLA-B, HLA-C, HLA-E, HLA-F, ID1, IDO1, IFI16, IFI27, IFI35, IFI44, IFI44L, IFI6, IFIH1, IFIT1, IFIT2, IFIT3, IFIT5, IFITM1, IFITM2, IFITM3, IFNB1, IGFBP4, IL15, IL15RA, IL18BP, IL22RA1, IL27, IL4I1, IRF1, IRF2, IRF7, IRF9, ISG15, ISG20, KLF6, LAG3, LAMP3, LGALS3BP, LGALS9, MAX, MLKL, MX1, MX2, MYD88, NFE2L3, NLRC5, NMI, OAS1, OAS2, OAS3, OASL, OPTN, PARP9, PDCD1LG2, PECAM1, PLAAT4, PLSCR1, PMAIP1, PML, PSMA4, PSMB10, PSMB8, PSMB9, PSME1, PSME2, RAB27A, RIGI, RIPK1, RIPK2, RNF114, RSAD2, RTP4, SAMD9, SELL, SERPING1, SLC15A3, SOCS1, SP100, SP110, SPON1, STAT1, STAT2, TAP1, TAP2, TAPBP, THEMIS2, TICAM1, TLR3, TNFRSF14, TNFRSF1B, TNFSF10, TNFSF13B, TRIM21, TRIM22, TYMP, UBE2L6, USP18, WARS1, XAF1

Column: 41598_2022_24792_MOESM10_ESM.xlsx-Fig4_IFNgamma_target_genes-Unnamed_1
Caption: GEO under the accession number GSE206606. All gene groups utilized are listed in table **S1**  Supplementary Table S1
Genes (136): AIM2, APOBEC3G, APOL1, APOL6, ATF3, BAK1, BST2, BTN3A1, CALCOCO2, CASP1, CASP10, CASP4, CASP7, CCL5, CCL8, CCR3, CD274, CD38, CDK5R1, CEACAM1, CFLAR, CGAS, CMPK2, CXCL10, CXCL11, CYLD, DDX60, DDX60L, DTX3L, EIF2AK2, ERAP1, ETV7, GBP1, GBP2, GCH1, GSDMD, HERC6, HIRA, HLA-B, HLA-C, HLA-E, HLA-F, IDO1, IFI16, IFI27, IFI35, IFI44, IFI44L, IFI6, IFIH1, IFIT1, IFIT2, IFIT3, IFIT5, IFITM1, IFITM2, IFITM3, IFNB1, IGFBP4, IL15, IL15RA, IL18BP, IL22RA1, IL27, IL4I1, IRF1, IRF2, IRF7, IRF9, ISG15, ISG20, KLF6, LAG3, LAMP3, LGALS3BP, LGALS9, MAX, MLKL, MX1, MX2, MYD88, NFE2L3, NLRC5, NMI, OAS1, OAS2, OAS3, OASL, OPTN, PARP9, PDCD1LG2, PECAM1, PLAAT4, PLSCR1, PMAIP1, PML, PSMA4, PSMB10, PSMB8, PSMB9, PSME1, PSME2, RAB27A, RIGI, RIPK1, RIPK2, RNF114, RSAD2, RTP4, SAMD9, SELL, SERPING1, SLC15A3, SOCS1, SP100, SP110, SPON1, STAT1, STAT2, TAP1, TAP2, TAPBP, THEMIS2, TICAM1, TLR3, TNFRSF14, TNFRSF1B, TNFSF10, TNFSF13B, TRIM21, TRIM22, TYMP, UBE2L6, USP18, WARS1, XAF1

Column: 41598_2022_24792_MOESM10_ESM.xlsx-Fig6_Interactions-2000-2022_QIAGEN_All_rights_reserved
Caption: GEO under the accession number GSE206606. All gene groups utilized are listed in table **S1**  Supplementary Table S1
Genes (11): IFITM2, IFITM3, IFNA2, IFNA8, IFNB1, IRF7, ISG15, OAS1, PNPT1, RIGI, SAMHD1

Column: 41598_2022_24792_MOESM10_ESM.xlsx-Fig6_Interactions-Unnamed_2
Caption: GEO under the accession number GSE206606. All gene groups utilized are listed in table **S1**  Supplementary Table S1
Genes (13): IFITM1, IFITM2, IFITM3, IFNA2, IFNA8, IFNB1, IRF7, ISG15, OAS1, OAS2, OAS3, RIGI, SAMHD1
